Paper: PMC11516157
Source: Rummagene, which extracts columns of genes from supplementary tables. Genes are given as human symbols even where the study used another organism, and not in the table's order.

Column: ADVS-11-2405875-s001.docx-2-Gene
Genes (13): ADAMDEC1 BMP2 CILP DPT EMILIN3 GAPDH GPC3 NPNT OGN OMD RUNX2 SERPINA3 VWA2

Column: ADVS-11-2405875-s002.xlsx-Table_S8_IgG_IP_Proteins-Gene_Symbol
Genes (149): ABCA5 ABCD3 ACTA1 ACTB ACTG1 ACTN1 ACTN4 AFG2B AKAP8L ALB ALDOA AMOT AMOTL1 ANXA1 ANXA2 ASAP2 ASMT ATP5F1A ATP5F1B ATP6V0D1 BAZ1A CAD CALD1 CAPZA1 CAPZA2 CAPZB CCDC50 CCT3 CELF5 CGN CHCHD3 CKB CLIP1 CLTC CNBP COL1A2 CORO1C CPAP CSRP2 CTSD DBN1 DCD DDX3X DOCK7 DSC1 DSG1 DSP EEA1 EEF1A2 EEF2 EFHD1 EFHD2 EIF4A1 EIF4G1 EMD FABP5 FHL1 FLG2 FLNA FLNB GAPDH GFAP GNAI3 GNAZ GNB1 GOT2 GTF3C1 H2BC21 HADHB HBE1 HNRNPA2B1 HNRNPH1 HRNR HSP90AA1 HSPA1B HSPA5 HSPA8 HSPA9 IRS4 KHDRBS1 KPLCE LASP1 LCK LCN1 LDHA LIMA1 LYN LYZ METAP1 MPRIP MYO18A MYO1C NEFH NUCLEOLIN OTUD7B PCBP1 PDLIM2 PGK1 PHGDH PIP PLEC PLS3 PPP1R12A PRDX1 PRRC2B RBM22 RBM4B RNF113A RNF114 RPL13A RPL18 RPL18A RPL8 RPS14 RPS18 RPS3 RPSA RUFY1 S100A6 SEC13 SEC16A SIPA1 SMPDL3B SPTAN1 SPTBN1 SPTBN2 SRSF3 STON2 SVIL TMOD3 TPM3 TRIM4 TRIM9 TUBA1A TUBB TUBB4B TUFM TXN UBA2 UBA52 VIM YWHAZ ZC3H14 ZFAND1 ZNF326 ZNF428 ZNF598 ZRANB2 ZYX

Column: ADVS-11-2405875-s002.xlsx-Table_S9_Anti-OMD_IP_Proteins-Gene_Symbol
Genes (547): ABCD3 ACIN1 ACTA1 ACTB ACTG1 ACTN4 ADAR ADAT1 AIFM1 AKAP8 AKAP8L ALB ALYREF AMOT ANKFY1 ANTXR2 ANXA1 ANXA2 AQR ARGLU1 ARHGEF2 ARIH1 ATAD3A ATP5F1A ATP5F1B ATXN2L BAG4 BAZ1B BCAR1 BCAR3 BCAS2 BCLAF1 BCR BMP2 BRD3 BRIX1 BSN BUB3 BUD31 C18orf63 C1orf35 C3 C8orf33 CAD CALU CAPZA1 CAPZA2 CCAR1 CCAR2 CCDC124 CCDC9 CCT2 CCT3 CCT4 CDC40 CDC5L CDK1 CFL1 CHTOP CIRBP CKAP5 CKB CLASP2 CLCC1 CLIP1 CLPP CNBP CORO1C CPSF1 CPSF2 CPSF3 CPSF6 CPSF7 CRNKL1 CSRP2 CSTF1 CSTF2 CSTF3 CWC15 CWC22 DBN1 DCD DCTPP1 DDX1 DDX10 DDX17 DDX18 DDX21 DDX39B DDX3X DDX41 DDX47 DDX5 DDX54 DHX15 DHX16 DHX30 DHX36 DHX37 DHX9 DIS3 DIS3L DOCK7 DPM1 DRG1 DSG1 DSG2 DSP EBNA1BP2 EDC3 EDC4 EEF1A1 EEF1B2 EEF1D EEF1E1 EEF1G EEF2 EFHD2 EFTUD2 EIF2S1 EIF2S3 EIF3B EIF3D EIF3F EIF3I EIF4A3 EIF4E2 EIF4G3 ELAVL1 EMD ENO1 EPRS1 ERH ETV1 EXOSC1 EXOSC10 EXOSC2 EXOSC3 EXOSC4 EXOSC5 EXOSC6 EXOSC7 EXOSC8 EXOSC9 FAM120A FASTKD5 FBL FHL1 FHL3 FIP1L1 FLG2 FLNA FLNB FMR1 FSCN1 FUBP1 FUBP3 FUS FXR1 FXR2 FYTTD1 G3BP2 GAPDH GFAP GIGYF1 GIGYF2 GNAI2 GNAI3 GNAS GNB1 GNB2 GNPDA1 GPATCH4 GRAMD1A GTF2I GTPBP4 H1-3 H2AC20 H2BC21 HADHB HBE1 HNRNPA1 HNRNPA2B1 HNRNPA3 HNRNPAB HNRNPC HNRNPD HNRNPDL HNRNPF HNRNPH1 HNRNPH2 HNRNPH3 HNRNPK HNRNPL HNRNPM HNRNPR HNRNPU HNRNPUL1 HNRNPUL2 HRG HRNR HSP90AA1 HSP90AB1 HSPA1B HSPA5 HSPA8 HSPA9 HSPD1 IARS1 IGF2BP1 IGF2BP2 IGF2BP3 IK ILF2 ILF3 IRS4 ISY1 JUP KHDRBS1 KHDRBS3 KHSRP KPLCE KPNB1 LAMTOR4 LARP1 LCK LCN1 LDHC LIMA1 LIMD1 LSM14A LSM3 LUC7L2 LUC7L3 LYN LYZ MAGOH MAGT1 MASP1 MATR3 MDGA2 ME2 METTL3 MFAP1 MFSD1 MKRN2 MOV10 MRM3 MRPS2 MRPS34 MT-CO2 MTREX MYBBP1A MYEF2 MYO1B MYO1C MYO1D NAP1L1 NAT10 NCBP1 NCBP2 NCBP3 NCOA5 NDUFC1 NDUFC2-KCTD14 NEFH NKRF NOB1 NONO NOP2 NPM1 NPM3 NUCLEOLIN NUDT16L1 NUDT21 NUP93 OMD OTUD6B PABPC1 PABPC4 PABPN1 PARP1 PATJ PCBP1 PCBP2 PDIA6 PDS5B PELP1 PGAM5 PHB1 PHB2 PHGDH PI4KA PIP PKM PLEC PLRG1 PLS3 PNN POLD1 POLDIP3 PON1 PPIAL4A PPP1CA PPP1R12A PRDX1 PRDX3 PRDX4 PRKDC PRKRA PRMT5 PRODH PRPF19 PRPF38A PRPF38B PRPF40A PRPF6 PRPF8 PRRC2A PSPC1 PTBP1 PTGES3 PUM1 PWP1 PYCR2 QARS1 RAB10 RAB21 RABL6 RACK1 RAD21 RALY RARS1 RAVER1 RBBP7 RBFOX3 RBM10 RBM14 RBM15 RBM17 RBM22 RBM25 RBM26 RBM27 RBM3 RBM34 RBM39 RBM4 RBM7 RBM8A RBMX RCC2 RNF113A RNF214 RNPS1 RPF2 RPL10 RPL10A RPL11 RPL12 RPL13 RPL13A RPL14 RPL15 RPL17 RPL18 RPL18A RPL19 RPL21 RPL22 RPL22L1 RPL23 RPL23A RPL24 RPL26 RPL27 RPL27A RPL28 RPL29 RPL3 RPL30 RPL31 RPL34 RPL35 RPL35A RPL36 RPL36AL RPL4 RPL5 RPL6 RPL7 RPL7A RPL8 RPLP0 RPLP2 RPN2 RPS10 RPS11 RPS12 RPS13 RPS14 RPS16 RPS18 RPS19 RPS2 RPS25 RPS26 RPS27L RPS3 RPS3A RPS4X RPS5 RPS6 RPS7 RPS8 RPS9 RPSA RRP1 RSBN1L RTCB RTRAF RUVBL1 RUVBL2 S100A6 SACK1D SAFB SAFB2 SART1 SEC13 SEC16A SERBP1 SERPINC1 SF3A1 SF3A3 SF3B1 SF3B2 SF3B3 SF3B4 SFPQ SHLD2 SHROOM3 SLC25A3 SLC25A5 SLC9A3 SLK SMC1A SMC3 SMU1 SNRNP200 SNRNP40 SNRNP70 SNRPA1 SNRPB SNRPB2 SNRPD2 SNRPD3 SNRPF SNRPG SNW1 SON SPTAN1 SPTBN1 SRPK1 SRRM1 SRRM2 SRRT SRSF1 SRSF10 SRSF2 SRSF3 SRSF5 SRSF6 SRSF7 SRSF9 STAG2 STAU1 STOML2 STON2 SUGP2 SYNCRIP TACC3 TARBP1 TARDBP TBL3 TCERG1 THOC1 THOC2 THOC5 THOC6 THRAP3 TIAL1 TIMM8A TLE3 TMEM33 TNXB TOP2A TRA2A TRA2B TRAF6 TRHDE TRIM21 TRIM25 TRIM28 TRIM4 TRIP6 TSC1 TUBA1A TUBA8 TUBB TUBB4B U2AF1 U2SURP UBA52 UPF1 UPF3B UQCRC2 USP10 VARS1 VIM WAPL WBP11 WDR77 XAB2 XRCC5 XRCC6 XRN2 YBX1 YLPM1 YTHDC2 YTHDF2 YWHAE YWHAZ ZBTB2 ZC3H11A ZC3H14 ZC3H18 ZC3HAV1 ZCCHC3 ZCCHC8 ZFR ZNF326 ZNF428 ZNF598 ZNF639 ZNF703 ZNF763 ZRANB2
